Paper: PMC9634817
Source: Rummagene, which extracts columns of genes from supplementary tables. Genes are given as human symbols even where the study used another organism, and not in the table's order.

Column: Table3.XLSX-AM1_vs_AM2_DEGS-the_differential_expressed_genes_in_response_to_cold_exposure_for_Altay_sheep; Table3.XLSX-AM1_vs_AM2_DEGS-Unnamed_10
Caption: Click here for additional data file
Genes (433): KCNK3, GC, COMP, KCNK2, SLC6A6, GEMIN7, PRLH, AHSP, NDRG1, LPL, CXCL9, MUSTN1, ITIH3, MLXIPL, LRG1, KIF4A, AVPR2, CDH3, CHI3L1, RPS3A, CYP2C19, CDC26, PERP, PTN, YBX2, MAL2, CIDEA, ASIP, DSC2, MYL10, SLCO2A1, RSPO3, CHRNG, KLF11, SLC16A10, CD8B, PLP1, MOBP, CNTN2, TENT5B, CKMT1A, FAT3, SLC46A2, ABCC2, HPD, ANKRD1, ICAM3, METTL21C, VIPR1, GLP1R, CFB, KRT8, CD79A, KCNJ4, KLK10, BMX, SLC7A8, SERPINE1, COL6A5, ARL5C, CLEC1A, A1CF, TDRD6, ATP8B3, LEP, PLA2G2D, CAPG, ADAM11, CCL19, MAG, SCNN1A, CDHR3, CNTFR, RAI14, NEBL, SRRM4, DRC10, SELP, STC2, WNT6, TAFA5, FA2H, VNN1, LRRC72, CCL24, IL5RA, TMEM54, MUC20, CRB1, RGS2, PFKFB4, CADM3, SEC14L5, MKRN2OS, CD300E, PTPRT, ASGR2, PCSK1N, KLK12, ZNF774, GFRA2, CPLX2, DNAH1, SLAMF8, CCL16, SLAMF9, TESC, APOA2, RPL27A, CA3, MINAR2, GPR84, DRP2, PGPEP1L, CSRNP3, ADIPOQ, KIAA0319, ZNF385A, NANOS1, CSRP3, AQP3, OTOR, ROR2, FOXRED2, SLC37A1, HRH1, DGKH, PPL, DMRT1, UGT8, HRG, ACOX2, ARHGAP22, FBXO41, FGF2, ADH1C, LFNG, C1QL1, SLPI, ACVR1C, HOXA9, PODNL1, CBY1, HSPA6, KRT15, VWA3B, FRZB, TOGARAM2, HEPH, PSAT1, CAPN8, HTRA3, FAIM2, SLC13A4, FASN, EPPK1, CPS1, SCP2D1, MGST1, CPZ, NCMAP, ADAMTS13, TRPC3, DYNC1I1, COL2A1, CXCL14, HAP1, HMCN1, PPP1R1B, GJB2, S100A8, COL28A1, RTP5, ZNF106, ATP6V0A4, HAS1, COL13A1, FOSB, SRCIN1, TMTC1, PAH, PLIN1, NCAN, WNT9B, IVL, TSKS, CYP2A6, SNTG2, KCTD16, MGP, ATP1A3, CRHR1, CRYBB3, GDF11, APOC3, MMP9, GPX2, AHSG, SLC30A2, ADGRB1, ISM1, NPTX2, PCP4L1, KIF24, KCNC1, BDH1, DGAT2, CIDEC, RPH3A, SBSPON, CCDC141, GADD45B, C2, CRP, KRT5, CLDN11, GLIPR1, SDS, MED12L, ALDOB, MYH11, RARRES1, TRH, GPCPD1, WSCD2, FOXD2, USH2A, HACD4, SLC22A1, FGA, FANCC, RAC3, HOXC10, CABP1, ASPA, SFRP5, SLC35F2, RERGL, CIART, CASQ2, SGK2, GPNMB, KCNE4, NPR3, KLHL14, TLR9, AIF1L, PCBD1, F2, GDNF, ACSM3, BMP7, ARMC6, CCDC13, SNCG, TSPO, KCNIP1, HOXA10, KCNA2, PLAG1, MPZ, ALDH1L1, ABCB11, LCNL1, ITGA4, MUC19, CFHR5, CHAC1, CD5L, FOSL1, HNF4A, PIGA, WNT2B, RGS4, GLP2R, AQP1, GFAP, MBNL3, SERPINC1, C5, TGM1, CIMAP1D, MMRN1, GJC3, JUNB, RNF39, SUSD4, ACSM1, ITGB4, LYPD3, ZNF19, SOST, FBN3, KNG1, XIRP2, KRT17, BCAS1, GIMAP1, NRN1L, TTR, CDH17, STYK1, CRABP2, RAB3C, ENDOU, CCR3, PRSS23, SOX10, DMTN, CEP72, GCNT2, PLG, TNFSF13, SLITRK5, CCBE1, DSG3, CYP2E1, SOCS2, PCK1, FAM227A, KCNE3, ACOT9, SHISAL1, NTM, ADAMTS8, TCF15, CEND1, HMGCS2, SH3GL2, PAQR6, CLCA2, VTN, DSP, RPS25, CIB4, ENTPD2, CSDC2, ADRA2C, IGSF21, XDH, DEPDC4, GPR88, CYP1A1, ALB, XCL1, FBXW9, ADAMTS19, MESP2, PID1, ACACA, AMPD3, LAMC3, KCNG2, PVALB, APOB, UGT1A1, FGG, KLHL34, CDHR1, CLDN15, S100A4, TNIP3, TM4SF19, CLGN, CCDC190, CLDN19, APOH, LCN6, ATP7A, KRT18, PTGS2, KRT36, TACSTD2, SIM1, BDKRB2, ADRA2A, NELL1, CFAP54, SYT17, PNMT, AMBP, POMC, CRYBA1, DNAH5, ST14, HS3ST2, BCL2A1, CALN1, FMO1, MDGA1, TFCP2L1, ZNF469, CDCA7, ZIC3, SHD, KIAA1549L, CMTM5, KRT78, SERPINA1, CCL21, ITIH1, A2ML1, SOX11, THBD, B3GALT1, ATCAY, SLC2A1, CCDC183, COL20A1, TRIM17, DIPK1C, PAX3, SDR16C5, TRARG1, ELOVL6, CDH19, ITGA11, GUCA2A, HOXC11, CHL1, COL22A1, EVA1C, SLC27A6, GFRA3, HDHD3, RBP4, SFRP4, NCF4, LGALS12, RELN, FOS, FABP4, RND1

Column: Table3.XLSX-HM1_vs_HM2_DEGs-the_differential_expressed_genes_in_response_to_cold_exposure_for_Hu_sheep
Caption: Click here for additional data file
Genes (208): IL23A, CRB2, MYO5B, CATSPERT, PSD, TNNT2, ODAD1, GAREM2, COL17A1, EFR3B, PRR32, MCHR1, SOCS2, SAMD12, MYMK, TP53INP2, HYDIN, KCNK12, SHISAL2A, PIP4K2A, ECEL1, WNT9B, MKRN2OS, DDO, APOLD1, ESR2, ACSM1, CREM, TPO, KCNE1, TMEM54, STAR, AHSP, PPP1R26, CCR10, CACNG8, ST8SIA2, SIK1, SV2B, RAB19, A2ML1, GAL, DDIT4, S1PR3, NPR3, NXPH1, PGM2L1, NGFR, CSF3, FANCC, AOAH, NANOS1, EID2, PDZK1IP1, EYA2, NKD1, TMEM63C, FOXO6, GPNMB, PRSS56, COL22A1, IL5RA, BTG2, SGK1, GUCA2A, SLC13A4, SLC2A10, FOS, CSF3R, CTSK, NUDT4, TNFRSF11B, MYL4, PLS1, HCN1, GABRA1, EMILIN1, SGK2, NR4A2, ADAMTS8, TMEM132B, DTX4, MRTFA, SRRM4, ATP7A, RBP3, RASAL1, SH2B2, OLFM1, RARRES1, EYA1, ATF3, CA6, FKBP5, TMC2, GAS2L2, MYO5C, GLDC, B3GALT1, NRK, ZNF684, ZNF792, C2CD4B, SERPINA1, LRRN1, SLPI, TPPP, KCNIP1, XDH, HS3ST2, KYNU, LRRC58, RAB21, FGF1, ST14, EQTN, CDCA7, SERPINB12, RGCC, DNER, ATOH8, SLIT1, OTUD1, WNT16, SLC38A4, CTHRC1, ADCY10, HPSE, CHAC1, BRINP3, SLC11A1, IRAK2, RCAN1, PTGR1, ACKR1, SNTG2, ARRDC3, CDHR3, GADD45G, MMP19, SHC2, SIGLEC15, CYP1A1, DRC7, DPYD, DZIP1L, HRH2, RHOD, SLC34A1, CHRNG, SDSL, TPBG, ADORA2A, HSD11B2, GRIK2, PENK, SERPINB5, PDK4, CA9, TRARG1, EDIL3, FGF11, MYOD1, KCNJ5, MYL6B, GNGT1, CHML, CIART, FABP7, CDHR1, CSDC2, MGAT5B, FGB, SERPINE1, CLHC1, PNPLA1, TANC1, DRD3, MINAR2, CISH, CDCA4, MESP2, TMEM82, HECW1, PIGA, FAM174B, SAMSN1, TNMD, ABRA, AHRR, PGBD1, CD68, RGS2, FCGBP, ACVR1C, PON1, ARMC12, SDR16C5, ST8SIA3, RPL30, GRIK5, PIF1, HPN, ANKAR, RPS25, PRRT2, KHDRBS3, JPH4

Column: Table3.XLSX-HM2_vs_AM2_DEGs-the_differential_expressed_genes_in_response_to_different_breeds_at_20
Caption: Click here for additional data file
Genes (672): SLC16A7, SYT17, COL1A1, TREM2, KCNK12, HS3ST2, MAP1LC3C, TJP3, SERPINB5, ADA, TAFA5, FGD2, GPR37, GEMIN7, ASTN1, MYBPH, TMEM200A, VAV1, TMEM198, STK39, LMOD2, FN1, COL3A1, TNFRSF25, COL20A1, WWC1, PPL, ST8SIA1, EPPK1, CTXN3, MGST1, LIPC, PANX2, FRMD4B, SELENBP1, TP53TG5, ZIC3, KCTD16, TMEM82, IER5, ZC3H12D, HTR7, ACSM3, GPR174, CDCA4, LFNG, ST8SIA2, VEPH1, KIF24, MFSD2A, FCHO1, ZNF469, HSD11B2, PDLIM1, HRH2, USH1G, TECTB, CPZ, EBI3, SMARCD1, VNN2, TEX9, OSBPL3, LRRC58, TSKS, DNAH1, COL1A2, CD248, PLAG1, MRAS, SLC6A6, FABP7, ARL10, KYNU, GJD3, THBD, SLC13A5, TMEM44, RTP5, HENMT1, SLC12A2, SORCS2, CSRP2, CHST3, PTN, CRYBA1, LRRC25, CNTNAP2, STAR, ST8SIA3, PITX1, P2RY13, MLXIPL, LCNL1, FLRT1, KCNJ4, USH1C, HS3ST6, PTPRF, ANKRD2, DYRK3, CSTL1, ARL5C, SUCNR1, ABCB11, NOX5, DNAJA4, MYO5B, TFR2, ATP8B3, PKIB, ADAMTS14, TLR2, CLCF1, MSR1, KCNIP1, ALOX5, C2CD4D, OXTR, CSRP3, IL10RA, TMEM40, ITGB4, DOCK11, MKX, ECEL1, PRR32, PMFBP1, DTX4, CNTN2, CYTL1, ARHGAP24, CA12, CLEC4A, XDH, ITGAM, RIN1, MDGA1, OTOGL, TRMT9B, PACSIN1, CDA, ADAMTS8, GFRA3, PLEKHD1, VWC2, TMT1B, DMTN, FAM89A, PROM1, BDNF, RGS4, ACTC1, TNNT1, CA6, HGF, LAMA3, CDH17, GALNT12, TNNT2, ABR, TNNC1, GLIS2, BMP7, VPS36, MYOM3, TNFSF4, XKR6, TUBB4A, MINAR2, DOK4, AK4, NTAQ1, COMP, ALX3, OTUD1, SLITRK1, ANKS4B, CTSK, INTU, C2CD4B, UHRF1, COL6A5, S100A4, SLC6A12, MYO3A, CSDC2, CSF1R, TWF2, TBX3, STC2, S100A2, SH2B2, EPHB2, APOC2, SOST, TMTC1, PITX3, PTAFR, IRAK2, FGFR3, NUGGC, CHI3L1, RASD1, BMPER, COL19A1, CCDC80, PLCH1, VAT1L, TMEM132B, CD68, PDZK1IP1, LTBP2, GPR84, KCNQ3, CHRNG, HTRA1, PPP1R3C, DUSP2, SCNN1A, SLC29A3, CCDC183, LRRC15, RPGR, MRO, PRLH, RSPO3, CDCA7, HRH1, CCNJL, KCNK2, ELL2, LIPA, RNASE6, ZNF385D, FBXO2, FAM47E, HCN4, TPBGL, ADAM11, INHA, RASGRP4, CAMK1D, CD109, CTHRC1, LRRC31, INPP5J, BTK, SLC8B1, IL1RN, ADCYAP1R1, MCHR1, CCDC85C, TUB, LEP, PLN, CNTN3, CDH3, VSIG8, ADAMTSL1, TMEM236, JAML, TYROBP, TMEM132C, FAM25A, ABCG1, TPSB2, KCTD8, TPM3, CD24, GADD45G, NXPH1, SLC45A3, ITLN2, COBLL1, NIM1K, FAM78A, HR, SUSD4, ADAMTS13, ZNF296, LPAR3, LGALS3, IGFBP5, SRRM4, SNTG2, CHL1, ICAM3, TNFSF13, CHP2, TG, GLP2R, CD300LF, C1QTNF6, UGT8, GPR34, DGAT2, DNER, C5AR1, ATF3, HGD, PRKG2, HCK, AFF2, DAB1, MINAR1, RAB44, NGFR, COL18A1, OTUB2, ITGA3, MRGPRF, FCGR2B, TNK1, NEBL, CDCA5, PI15, S1PR3, NFAM1, QRFPR, KRT8, LAMC3, TANC1, CTSS, COL22A1, MUSTN1, LRRC72, ABAT, RCAN3, ISM1, LKAAEAR1, TWIST2, TMEFF2, GPR135, ACAN, PTGER3, MYL4, SERPINA1, UXS1, MYH7B, TNFSF8, MYL10, FGF6, NDNF, SIGLEC11, CYTIP, SLC25A41, CYSLTR2, PHLDA1, ZNF750, TREX1, SCN8A, MILR1, TMC2, IGFBP2, STXBP1, IL5RA, SIGLEC15, ADAMTS19, GLP1R, RGS1, SDR16C5, PLXDC1, TMEM255A, SH2D4A, NIPA1, ARMC12, NR0B2, NPR3, CSF3, PRSS56, ST14, ANKRD34A, ITGA11, SEC14L5, PGM2L1, SHTN1, ATP7A, DUSP10, SESN3, HAP1, SIM1, MAP10, HYDIN, LYVE1, LRRC23, ADCY10, CFP, ZMAT4, NPTX2, VNN1, TRPV4, SPRED3, HACD4, TNFSF15, MAG, UNC5B, ITPRID1, PIP5KL1, MYL3, FRMPD4, CFHR5, PLTP, CLSTN2, ADAM15, ARHGEF5, ALOX5AP, FOXD2, TPBG, POMC, CD300E, THBS4, MYOZ2, RBP3, XIRP1, GPNMB, DNAAF4, EFNB2, YBX2, FAT3, MORN3, CREB3L1, KCNC2, GCNT2, CSF2RB, MFAP3L, JPH4, KRT4, SLC37A2, MYO7A, AMPD3, ZNF385B, CIDEC, TH, FHDC1, PTPRU, DNAH5, RHBDL1, UTS2R, SLC7A8, FGF18, FOXO6, CHAC1, B4GALNT1, CCDC13, FCGR1A, RNF223, C5, CIMIP2B, EFNA4, C2, DNAJC6, HEPH, PLXNB3, PODNL1, BMP8A, NPPC, ALDH1L1, TBXAS1, GPR183, STAB1, NTM, SGK1, KLHL34, ADORA2A, MKRN2OS, ATP2A2, ARHGAP23, TNNI1, SALL2, CA9, PAQR6, PNPLA1, DDIT4, ZNF81, NHERF4, NCF4, MAPK4, CILP, GRIK5, IGDCC4, PERP, CRYBG2, SLC35F2, TRPC6, ITPK1, CASQ2, SIX2, CCL16, PDK4, CHML, USH2A, TRIM17, ANKRD37, SELPLG, ASPA, ADAMTS17, ABCA1, PDE4B, ACOT9, EGLN3, GYG2, PGBD5, COL13A1, PAPPA, PAG1, CD84, MLANA, CARNS1, CMTM5, SOCS2, DSP, MYL2, GNLY, CDC26, FLNC, NIBAN1, CACNG4, CDS1, GIMD1, RGS6, STEAP1, NKD1, ADGRB1, SHISA2, SSUH2, DUOX2, LGALS12, LRRC17, HSPB1, BICD1, SRXN1, MS4A8, CDH1, NELL2, KIF3C, CEND1, RAB3B, TMEM119, KCNC1, CFAP54, GXYLT2, HCN1, SLC16A10, PPP2R2C, UBE2L6, CLDN15, NEFL, SLMAP, TLCD2, HMOX1, GPCPD1, STING1, SNED1, RPL30, TAC3, SUSD1, WNT9B, SMPDL3B, PLEKHH3, FAM184A, ALCAM, CFB, CACNA2D2, ST6GALNAC5, VSIG4, PODXL, CHRNB4, RGMA, MYH7, CHODL, MSH5, ALDH1A2, SYT7, PRRT2, FGF11, EDEM3, SPTLC3, TNS4, SLC7A4, PCK1, DOK2, CRTAC1, SLC25A34, TNFRSF12A, ZNF774, FNDC1, THRSP, CRYAB, NLRP1, ESR2, ALB, RPS3A, PIGZ, PKHD1, LHX6, SLC11A1, PSTPIP1, IFI30, PLPPR2, TTR, NRSN1, ESRRB, RASAL1, KRT18, MMP9, HPN, KCNE4, CD14, LGI1, RBM47, ENAM, TFEC, DRD1, NRG4, CENPH, AXIN2, CAPG, PHF21B, COL17A1, AOAH, FBXW9, MS4A2, SIRPB2, RARRES1, PSAT1, TTC7A, ZNF474, PHACTR1, MUSK, PAX3, PON1, NCAM1, SDS, ZNF624, EPHB3, CLDN11, RGS14, PVALB, DZIP1L, ATP6V0A4, NKAIN2, GDF5, DEGS2, NCKAP1L, ADIRF, G0S2, CACNG8, CCN5, SLC2A3, CACNA1G, BCL2A1, ACHE, CALCR, TIMD4, KHDRBS3, CAPN8, C3AR1, VTCN1, NOD2, LRRN4, SERPINB12, FCRLB, SLC1A5, CCN4, SLC25A47, ABRA, GALNT6, ADRA2A, GAL, RHOD, CISH
